Paper: PMC7819685
Gene lists read by software from the paper's tables and supplementary files (Rummagene). Names were converted to human gene symbols, whatever the organism studied; row order is not kept.

Column: 1678-2674-acb-35-12-e351207.nxml--Unnamed_1
Caption: statistical difference between the right and left sides for minimum diameter, area and perimeter (**Table 3**)  Histomorphological assessments in right and left cranial tibial muscles and common peroneal nerve (N1), distal to neurorrhaphyGroupsG1G2G4G5G6G7
Genes (8): CD34, CD40, CD44, NT5E, PECAM1, PTPRC, THY1, VCAM1

Column: 1678-2674-acb-35-12-e351207.nxml--Groups
Genes (6): BAG6, C6orf47, CLIC1, GPANK1, MSH5, PRB3

Column: 1678-2674-acb-35-12-e351207.nxml--Right_and_left_cranial_tibial_muscles
Genes (5): C6orf47, CLIC1, GPANK1, MSH5, PRB3
